Paper: PMC10845152
Gene lists read by software from the paper's tables and supplementary files (Rummagene). Names were converted to human gene symbols, whatever the organism studied; row order is not kept.

Column: ol3c04320_si_001.pdf-0-S3
Genes (8): RPS16, RPS20, RPS21, RPS23, RPS24, RPS25, RPS26, RPS27
